Paper: PMC9528698 (part 5 of 51)
Source: Rummagene, which extracts columns of genes from supplementary tables. Genes are given as human symbols even where the study used another organism, and not in the table's order.

Column: NIHMS1835045-supplement-Supp_table_68.csv--Signalling_Pathway
Genes (58): ADGRE5, AGT, ALCAM, APP, BTLA, CALCR, CD22, CD226, CD40, CD46, CD48, CD6, CD86, CD99, CDH5, CHAD, CHDH, CRYGC, CSPG4, EGF, EPGN, ERBB2, ESAM, F11R, FN1, GRN, IGF1, IL16, IL1A, IL6, ITGB2, KIT, L1CAM, LEP, LIFR, MPZ, NAMPT, NCAM1, NGF, NPR1, PECAM1, PROS1, PTN, PTPRC, PTPRM, RELN, RNASE2, SELL, SEMA3F, SPP1, THBS1, TIGIT, TNF, TNFRSF8, TNFSF13B, TNFSF14, VEGFA, VSIR

Column: NIHMS1835045-supplement-Supp_table_38.csv--MP_LYVE1hi_MHCII_lo_na
Genes (95): ABCA1, AFF3, AP2A2, ARHGEF10L, ATG7, AUTS2, BLVRB, CCDC141, CD36, CMKLR1, CR1, CSGALNACT1, CYTH1, DAAM2, DISC1, DNM1, DTNB, EDA, EIF4G3, ELL2, F13A1, FAM20A, FCGRT, FGF13, FHIT, GAS6, GLIS3, HS3ST2, HSF4, IL12RB2, IL2RA, ITSN1, KCNMA1, LGMN, LHFPL6, LILRB5, LIMD1, LPAR1, LYVE1, MAN1A1, MAN1C1, ME1, MGAT5, MPPED2, MRC1, MS4A4A, MTSS1, MYO5A, MYO9B, NAV2, NPL, NRP1, PDGFC, PLEK, PLEKHG5, PLPP3, PLTP, PLXND1, PMP22, RAB20, RBMS1, RCN3, RGL1, RPS6KA2, RYR1, SAT1, SCARB1, SCN9A, SELENOP, SFMBT2, SHMT1, SIGLEC1, SLC18B1, SLC22A23, SLC9A9, SLCO2B1, SNX29, SPATS2L, STAB1, STARD13, TBC1D14, TBC1D16, TIMP3, TNFAIP2, TNFRSF14, TNS3, TPCN1, TTN, TTYH3, USP36, WDFY3, WWOX, WWP1, ZDHHC14, ZMIZ1

Column: NIHMS1835045-supplement-Supp_table_38.csv--MP_LYVE1hi_MHCII_intermediate_na
Genes (91): ABCA6, ADGRE5, AGPAT4, AHNAK, AKAP13, ALOX5, ANTXR2, ANXA1, ANXA2, ARHGAP10, ARHGAP6, ASAP1, ASAP2, ATP2B4, ATXN1, C2CD5, CAMK1D, CAST, CCDC186, CD44, CLIP4, COLEC12, CORO1C, CPM, CREB5, CYSLTR2, DAAM1, DENND4C, DMXL2, DNM1, DPYSL3, DSCAML1, DST, ELF2, EMP1, ENTPD1, ESYT2, FGD4, FOXP1, FRMD4B, FRY, GAS7, HEATR5B, IQGAP2, JAZF1, KCNE1, KIF1B, KLF6, KYNU, LIMCH1, LMNA, LSAMP, MAMDC2, MARCO, MCTP1, MDFIC, MED12L, MS4A4E, NBPF19, P2RY14, PAPSS2, PDE4B, PDE4D, PDE4DIP, PDE7B, PTPRG, RBPJ, RFX2, RIN2, SAMHD1, SCN9A, SEPTIN11, SGMS2, SIPA1L1, SIRPB2, SLC8A1, SLCO3A1, SNX2, STK17B, TGFBI, TM6SF1, TPK1, TRPS1, TSC22D3, TTC7A, TUBB6, VIM, WASHC2A, WASHC2C, WDR49, ZNF609

Column: NIHMS1835045-supplement-Supp_table_38.csv--MP_LYVE1lo_MHCII_hi_na
Genes (89): ADAM28, ADGRG6, ALCAM, ANKRD44, ANKUB1, ANXA4, ARHGAP15, ARHGAP22, ARHGAP6, ATXN1, BCL2, CAMK1D, CD74, CDK14, CDK6, CIITA, CLEC7A, CREB5, CSF2RA, CYRIB, DEPTOR, DOCK10, DOCK4, DOCK8, DTNA, ELMO1, FAM177B, FMNL3, FPR1, FPR3, FRMD4A, GPR34, GPRIN3, GSN, HDAC9, HERPUD1, HLA-DPA1, HLA-DPB1, HLA-DQA1, HLA-DRA, HLA-DRB1, HLA-DRB5, IGSF21, IL13RA1, KLF6, L3MBTL4, LPAR6, LPCAT2, LYN, MAML2, MAML3, MAP3K5, MBNL1, MDFIC, MEF2A, MSR1, NCKAP5, NIBAN1, OGFRL1, PALD1, PDE3B, PICALM, PID1, PIK3R5, PLXDC2, PRKAG2, PRKCH, PSMA1, PSTPIP2, PTEN, PTPRC, PTPRE, RNF144B, ROCK1, RTN1, RUNX1, RUNX2, SIPA1L1, SLC1A3, SLC4A7, SLC8A1, SRGAP1, ST3GAL6, ST6GAL1, SYNE1, TANC2, TLR2, USP53, XYLT1

Column: NIHMS1835045-supplement-Supp_table_49.xlsx-LMNA_control-Gene
Genes (31): ADGRG7, ARRDC3, C1orf56, CCND3, CNTNAP4, DLEU7, ETS1, FCRL3, FKBP5, GFOD1, GSAP, HBA2, HBB, KIR2DL1, KLF2, KLRB1, KLRF1, LINGO2, NCALD, NPPB, PPM1L, PRSS23, RMDN2, SHOC1, SMAP2, SPON2, TBXAS1, TNFRSF11A, TSC22D3, TXNIP, ZBTB16

Column: NIHMS1835045-supplement-Supp_table_49.xlsx-PKP2_control-Gene
Genes (17): BANK1, BMP6, CFAP54, DDIT4, GALNTL6, GSAP, HBA1, HBA2, HBB, KLF2, LEPR, LINGO2, LUM, LYPD6B, PRSS23, RMDN2, TFEC

Column: NIHMS1835045-supplement-Supp_table_49.xlsx-RBM20_control-Gene
Genes (9): AFF3, BANK1, CCL4, GALNTL6, HBB, KIR2DL1, NPPB, SHOC1, TXNIP

Column: NIHMS1835045-supplement-Supp_table_49.xlsx-TTN_control-Gene
Genes (22): ACTA1, ACTC1, ANKRD1, BTN3A1, EEF1A2, EFNA5, ETS1, FKBP5, GSAP, HBB, HMBOX1, KLF2, LEF1, MB, MYL2, NPPA, NPPB, SPON2, TFEB, TNNI3, TPM1, TXNIP

Column: NIHMS1835045-supplement-Supp_table_41.xlsx-control_LMNA-Gene
Genes (507): ABI2, ABLIM3, ACOT13, ACP3, ACTB, ACTG1, ADAM32, ADCY4, ADGB, ADGRE2, ADH1B, AGBL5, AGT, AIF1, AKR1A1, ALG14, ANK2, ANKDD1A, ANLN, AP2S1, AP5Z1, APBB1, APOD, ARG2, ARHGAP11A, ARHGAP9, ARMCX3, ASF1B, ASPM, ATAD5, ATF5, ATP6V1D, ATP6V1F, ATP8B1, AURKAIP1, AURKB, BANF1, BATF, BAX, BCL3, BHLHE40, BPGM, BRCA2, BRI3, BRIP1, BUB1, BUB1B, C11orf96, C14orf119, C14orf180, C19orf25, C1QTNF7, C1R, C1RL, C1orf54, C4BPB, C7, CALHM2, CAMK1, CARD19, CBR3, CC2D2B, CCDC170, CCDC18, CCDC200, CCL2, CCNF, CCR1, CD14, CD63, CDC25C, CDC37, CDC7, CDCA2, CDCA5, CDCA7, CDCA8, CEACAM1, CENPF, CENPI, CENPK, CENPO, CENPX, CEP112, CEP250, CEP55, CEP78, CFAP161, CHCT1, CHEK1, CIP2A, CIT, CKAP2L, CLEC1A, CLEC4G, CLEC7A, CLIC1, CLIP2, CLSPN, CLTA, CNEP1R1, CNN2, CNOT11, CNTNAP2, COL3A1, COL6A3, COLGALT2, COMMD4, CORO1A, COXFA4L2, CRHBP, CRLF1, CSTA, CTSA, CTSB, CTSL, CTSZ, CUX2, CXCL3, CYBA, CYP1B1, DCHS1, DCN, DDAH2, DDIT3, DDX39A, DEPDC1B, DIAPH3, DNMT1, DPF3, DRC10, DRC2, DRC3, DTL, E2F4, ECM1, ECT2, EEIG2, EHD1, EIF4G3, EMC10, EMP3, ENG, ENO1, ENTPD1, EPB41L3, ESCO2, ESPL1, ESRRA, EXO1, EXT1, EZH2, F2RL2, FABP4, FAM111B, FAM20A, FANCA, FANCD2, FANCI, FARSA, FBXL15, FCER1G, FCGBP, FCGR3A, FERMT3, FLOT1, FOSL1, FOXM1, FPR1, FPR3, FSCN1, FSIP1, FUOM, G0S2, GALE, GALM, GALNT6, GAPDH, GAR1, GK, GK3, GLA, GLCE, GLIPR2, GNA14, GNA15, GNE, GNPDA1, GPR156, GPR84, GPRIN3, GRIK1, GSTK1, GSTO1, GTF3C6, GTSE1, GULP1, H2AZ1, H2BC18, H4C3, HAVCR2, HCK, HELLS, HHIPL1, HIVEP3, HK3, HMMR, HPSE, ICAM1, IGFBP6, IGFBP7, IKBKE, IKZF3, IL4I1, IL7, INSYN2A, INSYN2B, IQGAP3, ITGAM, KBTBD4, KCNIP4, KCNQ3, KIAA1671, KIF11, KIF14, KIF15, KIF18B, KIF22, KIF23, KIF24, KIF2C, KIF4A, KIFC1, KIFC3, KITLG, KNL1, LAT2, LDHA, LFNG, LGALS1, LGI2, LHFPL4, LILRA5, LILRA6, LILRB1, LILRB2, LILRB4, LIMCH1, LIMK2, LMNA, LMNB1, LONRF3, LRP1, LRP4, LRRC23, LRRC4C, LSAMP, LST1, LTBR, LY96, MAP2K3, MARCHF2, MARCO, MCC, MCM6, MCM8, MELK, MGP, MGST1, MID1IP1, MIIP, MILR1, MKI67, MKNK1, MKRN3, MND1, MNDA, MNS1, MPP1, MRPS6, MT-CO1, MT-CO2, MT-ND1, MYBL1, MYBL2, MYH10, MYL6, NAA38, NAIP, NAPRT, NCAPG, NCAPG2, NCF4, NCKAP5, NDC80, NECTIN2, NEIL3, NEU3, NEURL2, NIBAN2, NLRP12, NRP2, NUF2, NUSAP1, NYNRIN, ORC1, ORC6, OSCAR, OSM, P2RY6, P4HA3, PAQR3, PARP2, PARPBP, PCED1B, PCK2, PDE1B, PDGFRB, PDZK1, PFN1, PGAM1, PGCKA1, PHEX, PIM1, PIM3, PKD1L3, PKD2L2, PKM, PLA2G2A, PLAA, PLAU, PLCD1, PLCH1, PLEKHG2, PLEKHG6, PLET1, PLK4, PLP2, PLTP, PNKP, PNO1, PNP, POLQ, PPIA, PPM1G, PPM1M, PRB2, PRDX1, PRKAR1A, PRKCA, PRKCQ, PROS1, PRR11, PRSS36, PSMC3, PSMC4, PSTPIP1, PTGIR, PTGS1, PTPN22, PTPN7, PTRH2, QTGAL, RAB11A, RAB39A, RAD23A, RAD51AP1, RAD54L, RASSF2, RBBP8, RBL1, REC114, RELT, RFC4, RFX2, RGMA, RHBDD3, RHBDL2, RHOU, RIC3, RND3, RNF150, RNF212B, RPF1, RPLP0, RRM1, RRM2, S100A11, S100A4, S100A6, S100A8, S100A9, SATL1, SCN8A, SEC24C, SELENOI, SEMA4B, SEMA6B, SERPINB1, SFXN1, SH2B2, SH3BGRL3, SH3D19, SHCBP1, SHISA5, SIGLEC7, SIGLEC9, SKA2, SKA3, SLC16A1, SLC16A3, SLC25A19, SLC2A3, SLC31A1, SLC37A3, SLC38A7, SLC39A13, SLC3A2, SLC51A, SMC1B, SMIM15, SMPDL3A, SNRPD1, SNX32, SOCS3, SPACA6, SPAG16, SPATA1, SPC24, SPC25, SPDYE5, SPG21, SPHK2, SPMIP2, SPRED1, SPRING1, SREBF1, ST18, STAC3, STEAP3, STIL, STING1, STK32B, SUMO1, SUSD1, TBC1D2, TBC1D30, TCF19, TCHP, TCIRG1, TDRKH, TECPR1, TEDC1, TGFBI, TIMELESS, TIMP1, TK1, TLNRD1, TM4SF1, TMC6, TMC8, TMEM106A, TMEM138, TMEM26, TNF, TNFRSF10D, TOP2A, TP53TG5, TPBG, TPI1, TPM4, TPP1, TPX2, TRABD, TRDMT1, TRIM36, TRIM37, TROAP, TRPV2, TRPV4, TSPAN9, TUBA1B, TUBB, TUBB2A, TWF1, TYMP, TYMS, UHRF1, UNC5D, VASP, VIM, VPS9D1, VWCE, WAS, WASHC5, WDHD1, WDR62, WDR76, WSB1, XRCC2, YES1, ZKSCAN4, ZNF215, ZNF367, ZNF565, ZNF577, ZWINT

Column: NIHMS1835045-supplement-Supp_table_41.xlsx-control_PKP2-Gene
Genes (364): ABHD12, ABI2, ABLIM3, ACP3, ACTN1, ADAM19, ADAM28, ADAM32, ADAM9, ADARB1, ADGRE2, AGBL5, AKR1A1, ANKRD13D, ARAP2, ARG2, ARHGAP4, ARHGAP9, ARPC5, ASPH, ATF5, ATP2B1, ATP6V1D, B3GNT2, BATF, BBLN, BCL10, BCL3, BCL6, BLNK, BMP2K, BRCA2, C19orf25, C1RL, C4BPB, C5orf58, C9, CACNA2D3, CARD19, CASP4, CCDC200, CCDC32, CCL18, CCL2, CCNYL1, CCR1, CD14, CD180, CD200R1, CD209, CD276, CD38, CD44, CD93, CDC7, CDCP1, CEACAM21, CEMIP2, CHIT1, CHST15, CLEC10A, CLEC4G, CLEC7A, CLIP2, CLTA, CLTC, CMIP, CNN2, CP, CR1, CRHBP, CSF2RB, CSTA, CTSA, CTSB, CTSC, CTSL, CUEDC2, CUX2, CYP1B1, CYTH4, DAB2, DDIT3, DMXL2, DNMT1, DNTTIP2, DOCK10, DOCK4, DOK2, DOK3, DRAM1, DRC10, DUS3L, EEPD1, EHD1, EHD4, EIF4G3, EMC10, EML4, ENG, ENPP2, ENTPD1, ENTPD7, EPAS1, EPB41L3, ETV6, EXT1, FAM107B, FAM20A, FAM89A, FBN2, FCER1G, FCGBP, FCGR1A, FCGR3A, FERRY3, FGD6, FLOT1, FOSL1, FOXRED2, FPR1, FPR3, FSCN1, FSIP1, G0S2, GALE, GASK1B, GIMAP4, GIMAP6, GIMAP7, GK, GK3, GLCE, GLIPR2, GNA15, GNE, GPATCH2, GPR84, GPRC5B, GPRIN3, GSTO1, GTF3C6, H1-2, H1-3, H1-4, H2BC18, H4C3, HCK, HIF1A, HIVEP1, HIVEP3, HK1, HMGXB4, HMOX1, HNRNPLL, HPGDS, HPS3, HPSE, ICAM1, IER3, IFNAR1, IGFBP4, IGSF6, IKZF3, IL21R, IL4I1, IL4R, IL7, ITGAM, JAK3, JPH1, KCNK13, KIAA0232, KIFC3, KITLG, LACC1, LAP3, LAT2, LDHA, LGI2, LILRA6, LILRB4, LMO4, LONRF3, LRP1, LRRC4C, LY96, M6PR, MACF1, MAP3K1, MAPK13, MARCO, MCC, MCOLN1, METRNL, MGAT4A, MIDN, MILR1, MIOS, MKNK1, MNDA, MPDU1, MPP1, MT-ND6, MYH6, NABP1, NAGK, NAIP, NCKAP5, NECTIN2, NEURL2, NFKB2, NFKBID, NIBAN1, NIBAN2, NLN, NLRP12, NOD2, NOTCH1, NRL, NRP1, NRP2, OGDH, OLFML2B, OPA3, OSCAR, OSGEP, PAQR3, PCED1B, PCK2, PCNX1, PDE1B, PDIA4, PGD, PIK3C2B, PIM1, PISD, PKD1L3, PKD2L2, PLAU, PLEKHG2, PLEKHG6, PLSCR1, PNKP, PNP, PPARD, PRB2, PRCP, PRKAR1A, PRKCA, PROS1, PRR11, PRR5L, PSD4, PTAFR, PTGIR, PTPN2, PTPRE, PTRH2, PYGL, RAB32, RAB42, RAP2B, RASGRP3, RCBTB2, REC114, RELB, RELT, RFX2, RGS14, RHBDD3, RHOU, RNF145, RUBCNL, RUNX1, S100A8, S100A9, SASH1, SBNO2, SELENOI, SEMA6B, SERPINB1, SFXN1, SH2B2, SH3RF3, SIGLEC7, SIGLEC9, SLC16A1, SLC16A10, SLC16A3, SLC16A7, SLC23A2, SLC25A19, SLC2A3, SLC31A1, SLC38A7, SLC39A8, SLC4A7, SMIM15, SNRPD1, SNX6, SOCS3, SPACA6, SPAG1, SPHK2, SPINT2, SPRED1, SPRING1, SQSTM1, SRA1, SREBF1, SSBP4, SSH1, SSR1, ST18, ST8SIA4, STARD3NL, STAT3, STK10, STK32B, TBC1D2, TBX20, TEC, TGFBI, TGOLN2, THBS1, TLE3, TLNRD1, TMC6, TMEM106A, TMEM117, TMEM163, TMEM26, TNF, TNFAIP8, TPM4, TPMT, TPP1, TRIM37, TRPS1, TRPV4, TUBA1A, TUBA1B, TWF1, TXLNA, TYMP, VAV1, VCAN, VPS9D1, WDFY3, WIPI1, WSB2, XRN2, YES1, ZEB2, ZFP36L1, ZKSCAN4, ZNF267, ZNF335, ZNF577, ZNF710, ZNF821, ZSWIM4, ZSWIM6

Column: NIHMS1835045-supplement-Supp_table_41.xlsx-control_PVneg-Gene
Genes (129): AGBL5, ALOX5AP, ANGPT2, ANKRD2, AP2S1, ATP6V1F, BATF, BCL10, BRIP1, C14orf119, C1RL, C4BPB, CACNB2, CBR3, CCNE2, CDC7, CDCA7, CDH4, CENPK, CENPX, CEP55, CHEK1, CHRM5, CIAO1, CKMT2, CLIC1, CLSPN, COMMD2, COQ3, CSKMT, CTSA, CUX2, DAPK3, DIAPH3, DOK3, DTL, EMC10, ESCO2, FAM111B, FANCI, FBXO4, FCER1G, FCGBP, FGF12, FHL2, FIGNL1, FPR1, FRMD5, FSCN1, FSIP1, G0S2, GDPD4, GOT2, GPR156, GRIK1, GTF2A2, GTF3C6, GTSE1, HELLS, HEXB, HPSE, IDH2, IFRD2, IGFBP4, INSYN2A, KCTD5, KIF15, KIF18B, KNL1, M6PR, MARCO, MCM8, MPP3, MYBL2, MYBPC3, MYH6, NAT9, NDUFAF4, NDUFB9, NEURL2, OXCT1, PAQR3, PLEKHG6, PLET1, PNP, POLQ, PRKAG1, PTRH2, RAB32, RAB3IL1, RAD54L, RASSF2, REEP1, RFC4, RHBDD3, RNLS, RPLP0, RPS6KL1, RRM2, RYR2, S100A4, S100A9, SEMA4B, SEMA6B, SERPINB1, SIGLEC9, SLC16A1, SMIM15, SNRPD1, SRM, SRSF10, STK32B, SURF4, SV2B, THBS1, TK1, TMEM208, TMEM26, TNNT2, TP53TG5, TWF1, UQCC5, UQCRFS1, WDHD1, YES1, ZBTB6, ZNF16, ZNF830, ZWINT

Column: NIHMS1835045-supplement-Supp_table_41.xlsx-control_RBM20-Gene
Genes (109): ABLIM3, ACOT13, ACP3, AKR1A1, ANLN, ASPM, BATF, BRIP1, BUB1, BUB1B, C4BPB, C7, C9, CCL2, CCNE2, CCR1, CD38, CDC25C, CDCA2, CDCA7, CEACAM1, CENPF, CENPI, CENPK, CENPO, CEP55, CHEK1, CIT, CKAP2L, CLEC7A, CLSPN, CR1, CRHBP, CSTPP1, CUX2, DIAPH3, DTL, EMC10, ESCO2, ESPL1, FAM111B, FANCA, FANCI, FCGBP, FCGR3A, FSCN1, GINS1, GNA14, GPR84, GRIA4, GTSE1, HELLS, HMMR, HPSE, IGSF6, IQGAP3, KIF11, KIF14, KIF15, KIF18B, KIFC1, KNL1, LRRC4C, MELK, MKI67, MTBP, MYBL1, MYLK, NCAPG, NCAPG2, NDC80, NEIL3, NRP1, ORC1, ORC6, OXCT1, PARPBP, PCED1B, PCK2, PNP, POLQ, PRR11, RAB39A, RAB42, RAD51AP1, RAD54L, RFC4, ROR1, SHCBP1, SIGLEC7, SLC16A1, SLC25A19, SPC25, SPHK2, STIL, STK32B, TMEM26, TOP2A, TPP1, TPX2, TROAP, TRPV4, TYMS, WDHD1, WDR76, WEE1, XRCC2, YES1, ZWINT

Column: NIHMS1835045-supplement-Supp_table_41.xlsx-control_TTN-Gene
Genes (337): ABLIM3, ACTB, ADA, ADAM12, ADAM9, ADCY4, ADH1B, AKR1A1, ANKDD1A, ANKRD13D, ANLN, AP5Z1, APOBR, ARHGAP11A, ARHGAP4, ARHGAP9, ARHGDIA, ASGR1, ASPM, ATF5, ATP6V1F, AURKB, BASP1, BAX, BRCA2, BRIP1, BUB1, BUB1B, C11orf96, C14orf119, C1R, C1orf162, C21orf58, C4BPB, C7, CACNA2D3, CAMK1, CARD19, CCDC200, CCL2, CCNE2, CCNF, CCR1, CD14, CD300E, CD37, CD38, CD55, CDC25C, CDC7, CDCA2, CDCA7, CDCA8, CEACAM1, CENPF, CENPI, CENPK, CENPO, CENPX, CEP164, CEP55, CEP78, CHAF1A, CHEK1, CHST15, CIP2A, CIT, CKAP2L, CLEC4G, CLEC7A, CLIC1, CLSPN, CLTA, COL6A1, COL6A3, COMMD4, CORO1A, CR1, CTSA, CTSB, CTSL, CUX2, CXCL10, CXCL3, DDX39A, DENND1C, DEPDC1B, DIAPH3, DLGAP1, DMXL2, DNAH14, DNMT1, DOCK10, DTL, DYSF, ECT2, EDNRB, EHD1, EIF4G3, EIPR1, EMC10, ENO1, ENTPD1, ESCO2, ESPL1, EXO1, EXT1, EZH2, FABP4, FANCA, FANCD2, FANCI, FCER1G, FCGBP, FCGR3A, FERMT3, FIGNL1, FLNA, FPR1, FRMD5, FSCN1, FSIP1, FUOM, GALE, GALM, GALNT6, GEN1, GIMAP6, GIMAP7, GK3, GLA, GLIPR2, GNA14, GNE, GPD2, GPR156, GPR84, GPRC5C, GPRIN3, GRIK1, GTSE1, GUSB, H2BC5, HAGHL, HAVCR2, HELLS, HIF1A, HIVEP3, HK3, HMMR, HNRNPLL, HPSE, ID2, IKBKE, IKZF3, IL10, IL12RB1, IL21R, IQGAP3, ITGA7, ITGAM, JPT1, KCNN4, KIF11, KIF14, KIF15, KIF18B, KIF23, KIF2C, KIF4A, KIFC1, KIFC3, KITLG, KNL1, LILRA5, LILRA6, LMTK1, LONRF3, LRP1, LRP8, LST1, M6PR, MAPK13, MARCO, MCM8, MELK, METRNL, MGP, MGST1, MILR1, MIS18A, MKI67, MKRN3, MND1, MNS1, MPDU1, MPP1, MYBL1, MYBL2, MYH6, MYL6, MYO1G, NCAPG, NCAPG2, NCF4, NDC80, NEIL3, NLRC5, NUF2, NUSAP1, OPA3, ORC1, ORC6, OSCAR, OSM, PAQR3, PARP2, PARPBP, PCED1B, PCNX1, PDE1B, PDGFRB, PDIA4, PFN1, PHEX, PIGU, PIM1, PIM3, PKD1L3, PKM, PLA2G2A, PLAU, PLBD2, PLK4, PLOD1, PLP2, PNKP, PNP, POLQ, PRB2, PRKCA, PRR11, PSMC3, PSMC4, PSMD14, PTGIR, PTPN22, PTRH2, RAB3IL1, RAD23A, RAD51AP1, RAD54L, RASGRP3, RASSF2, RBBP8, RBL1, RELT, RFC4, RGMA, RHBDD3, RHOU, RMI1, RPL13A, RRM2, RUBCNL, S100A4, S100A8, S100A9, SAMSN1, SCARF1, SCIMP, SEMA4B, SERPINB1, SFXN1, SGCZ, SH3BGRL3, SH3RF3, SHCBP1, SIGLEC7, SIGLEC9, SKA3, SLC12A7, SLC16A1, SLC2A3, SLC31A1, SLC38A12, SLC38A7, SLC39A8, SLC3A2, SLC68A1, SLFN13, SMPDL3A, SPACA6, SPC25, SPDYE2, SPTBN5, ST18, STAC3, STIL, STING1, STK32B, SUSD1, TACC3, TBX20, TCF19, TCIRG1, TGFBI, THBS1, TIMELESS, TIMP1, TK1, TLNRD1, TMC6, TMC8, TMEM106A, TMEM26, TMEM87B, TNF, TOP2A, TP53TG5, TPX2, TRAPPC13, TRIM37, TROAP, TRPV4, TUBB, TUBB2A, TWF1, UHRF1, VAV1, VPS9D1, VWCE, WAS, WDHD1, WDR76, WIPI1, ZWINT

Column: NIHMS1835045-supplement-Supp_table_34_2.xlsx-LMNA_control-Gene
Genes (398): ABLIM3, ACSL3, ACSL5, ADGRL2, AFAP1L1, AFDN, AGAP3, AGAP4, AGO2, AGTPBP1, AHDC1, AHNAK, AKT3, ALG13, ANAPC4, ANKLE2, ANKRD11, ANKRD36, ANKS1A, AP3S1, AP4B1, ARAP3, ARB2A, ARGLU1, ARHGAP17, ARHGAP26, ARHGEF7, ARID1B, ARL15, ARRDC2, ATP11B, ATP2C1, ATP7B, B4GALT1, BACE2, BACH2, BAIAP2, BCL2L11, BLTP1, C2CD5, CAMKK1, CASD1, CASP3, CBFA2T3, CCDC50, CCDC85A, CCDC92, CCDC93, CCM2L, CCND3, CCNH, CDK14, CDK9, CELF2, CENPC, CEP120, CEP192, CEP95, CHD7, CHST15, CIT, CLEC1A, CNOT12, CNTNAP3B, COL25A1, CORO2B, CRACR2B, CREB5, CSAD, CSRNP1, CTDSPL, CTIF, CTSH, CX3CL1, CYRIA, DCAF6, DCUN1D4, DDX60, DDX60L, DENND2A, DENND3, DGKH, DHX15, DHX36, DICER1, DIP2C, DMTF1, DMXL1, DNAJC10, DNAJC13, DOC2A, DOCK1, DOCK6, DOCK9, DSCAML1, DUSP6, EEPD1, EFR3A, EGFR, EHBP1, EHD4, EIF2S1, ELL2, ELMO1, EML4, EPAS1, EPB41L2, EPC2, ERI3, ESYT2, ETF1, ETV1, FAM120A, FAM120B, FAM78A, FARP1, FBRSL1, FGFR1, FGFR1OP2, FLT4, FLVCR2, FMNL2, FMNL3, FNBP1L, FNDC3B, FNIP2, FOSB, FYN, FZD4, GABBR1, GALNT18, GALNT2, GNAI2, GOLGA8A, GPCPD1, GPHRB, GPN1, GRAMD2B, GRAMD4, GRB10, HBA1, HBA2, HBB, HERPUD2, HIVEP2, HLF, HMGCS1, HPCAL1, HSD17B4, HSPH1, ICE1, IFFO2, IGSF9B, INHBB, INSR, INTS3, IPO8, IQSEC1, IRAK3, ITGA6, ITGA9, ITPK1, IVNS1ABP, JARID2, JDP2, JUP, KALRN, KIDINS220, KLF12, KLF7, KLHL3, KMT2E, LAMB1, LDLRAD4, LENG8, LHFPL6, LIFR, LIMD1, LMBR1, LNX1, LPL, LRCH1, LRP5, LRRK1, LRRN2, LSS, LTN1, MAN2A1, MAP2, MAP4, MAP4K2, MAP4K5, MAPK8, MBNL2, MBOAT2, MCAM, MCF2L, MCM3AP, MECOM, MED13L, METTL4, MGAT4A, MGAT5, MGLL, MICAL2, MID2, MINPP1, MKNK2, MLLT3, MMP28, MRTFB, MTMR8, MTPN, MYO5C, MYRIP, NADSYN1, NASP, NBEA, NBPF15, NBPF20, NCALD, NCBP3, NCK2, NCKIPSD, NCOR2, NDRG1, NEDD9, NEURL1B, NFATC2IP, NFIB, NFKB1, NPIPB5, NPPA, NPTN, NRBP2, NSD2, NT5DC1, NUP153, OXCT1, PACSIN2, PALD1, PAM, PAPOLA, PAPOLG, PARD3B, PARP12, PATL1, PDE4B, PDLIM1, PDZD2, PELI2, PER1, PHC2, PHKA1, PIP4K2A, PKD2, PLEKHG1, PLVAP, PLXDC2, POSTN, PPARA, PPFIBP1, PPP1R16B, PPP2R2D, PPP4R3A, PRDM11, PRELID2, PREX2, PRKAB1, PRKCE, PTPN18, PTPRM, PTPRT, PUS10, PXN, RAB14, RAB40B, RALB, RAPGEF3, RASGEF1B, RASIP1, RASL10A, RBMS3, REP15, RNF115, RNF130, RNPEPL1, RORA, RPS6KA2, RREB1, RXRA, RYBP, SASH1, SEC16B, SEMA6A, SEMA6C, SEPTIN9, SERINC5, SFMBT2, SFPQ, SH2D3C, SH3BGRL2, SH3GLB1, SH3PXD2A, SH3RF1, SH3RF3, SHANK3, SIN3B, SIPA1L2, SKAP2, SKI, SLC10A7, SLC19A2, SLC25A28, SLC25A29, SLC25A32, SLC9D1, SLCO3A1, SLFN11, SMARCA2, SMC5, SMCHD1, SMURF1, SND1, SNED1, SNTG2, SNX24, SOS2, SP4, SPRED2, SREBF2, SRGAP2, SSC5D, ST3GAL4, ST6GAL1, STARD13, STARD3, STARD8, STK38, STK39, SUCO, SUSD6, SYT7, TAB3, TACC1, TAF13, TAMALIN, TAPT1, TASOR, TBCD, TBL1X, TCF7L1, TLE1, TMEM131L, TMEM132C, TMEM233, TMPO, TMTC2, TNS1, TNS2, TOR1AIP1, TPD52L1, TPP2, TRA2A, TRIM27, TSC22D2, TSC22D3, TSHZ1, TSHZ3, TTYH2, TUBGCP6, TUSC3, UBE2G2, UBL3, UBR4, UGGT2, USP12, USP36, WASF2, WDR11, WDR47, WNK1, XAF1, XPO1, YBX3, YTHDC1, ZC3H13, ZCCHC7, ZDHHC14, ZDHHC21, ZDHHC9, ZFYVE28, ZNF117, ZNF189, ZNF251, ZNF496, ZNF516, ZNF704

Column: NIHMS1835045-supplement-Supp_table_34_2.xlsx-PKP2_control-Gene
Genes (215): AASS, ACSL3, ACSL5, AFF1, AGAP4, AHDC1, AKT3, ANKS1A, AP3S1, ARHGAP26, ARHGEF7, ARID1B, ARL8B, ARRDC2, ATAD2, ATOH8, ATP11B, ATP7B, B4GALT1, BACH2, BAIAP2, BID, BTG2, C1orf56, C2CD5, CACNB4, CADPS2, CBFA2T3, CCL4, CCND3, CDC42EP4, CDK14, CEBPD, CLEC1A, COL25A1, CORO2B, CREB5, CSRNP1, CTDSPL, CTSH, CX3CL1, CXCL3, DDIT4, DECR1, DENND2A, DENND3, DGKH, DIP2C, DNAJB14, DOCK9, DUSP2, EEPD1, EGFR, ELMO1, ELOVL7, ELP2, EPAS1, EPB41L2, ERAP2, ERN1, ESYT2, FCHSD2, FGF13, FKBP5, FLVCR2, FMNL2, FNBP1L, FNIP2, FOXO3, FZD4, GLIS3, GPHRB, GRAMD2B, GRAMD4, GRB10, HAPLN2, HBA1, HBA2, HBB, HLF, HPCAL1, IFFO2, IFNGR1, IGF2R, IGSF9B, IMPDH1, INSR, IP6K2, IRAK3, ITGA9, JARID2, JUND, KALRN, KCNMB4, KIF17, KLF12, KLF2, KLF7, KLF9, KYAT1, LDLRAD4, LHFPL6, LIFR, LIMD1, LMBR1, LNX1, LPL, LRCH1, LSS, MAN2A1, MAP2, MB, MECOM, MED13L, MFSD6, MINDY2, MMP28, MRC1, MT1E, MT1M, MT1X, MT2A, NCALD, NCKIPSD, NCOA3, NECAB1, NIPAL3, NOL11, NR4A1, NUDT16, PAQR5, PARD3B, PDLIM1, PDZD2, PER1, PIP4K2A, PKD2, PLEKHG1, PLXDC2, PNMT, POLR3C, PPFIBP1, PPP1R16B, PPP6R3, PRKAR2A, PRKX, PTPN18, PTPRM, RASIP1, RASL10A, RHOB, RNF115, RNF130, RNF157, RREB1, RYBP, SASH1, SEC16B, SEPTIN9, SERINC5, SFMBT2, SH2D3C, SH3BGRL2, SH3RF1, SH3RF3, SHISA3, SIRT5, SKI, SLC25A28, SLC75A1, SLCO3A1, SMARCA2, SMCHD1, SNTG2, SOS2, SPRED2, SREBF2, SRGAP2, SRGAP2B, SRGN, ST6GAL1, STARD13, STARD3, STK24, STK39, SUSD6, TACC1, TAF13, TAL1, TAMALIN, TBC1D10A, TBCD, TIPARP, TLE1, TMEM132C, TMEM233, TMEM64, TMTC1, TNFAIP3, TNKS, TPK1, TPO, TSC22D3, TTYH2, UBALD2, WASF2, WNK1, XAF1, ZCCHC7, ZDHHC14, ZFP36, ZFYVE28, ZNF189, ZNF274, ZNF516

Column: NIHMS1835045-supplement-Supp_table_34_2.xlsx-PVneg_control-Gene
Genes (63): AGO2, ANKRD11, ANKS1A, ARHGAP26, BACH2, BCL2, BICC1, CCM2L, CDK14, CLMN, COL25A1, CORO2B, DDX60L, DIP2C, DOCK9, EGFR, FAM120B, FBN1, FMNL3, FOSB, GNA12, GRB10, IGSF9B, INSR, IQGAP2, KCNN3, KIF3B, LIMD1, MAN2A1, MCF2L, MLLT6, NCOR2, NDE1, PABIR3, PACSIN2, PDZD2, PKD2, PPP1R16B, PRKX, SASH1, SFMBT2, SHANK3, SKI, SLC22A23, SLC45A4, SLCO3A1, SMARCA2, SMCHD1, SPRED2, STK39, STYXL1, TAFA5, TBCD, TBL1X, TCF7L1, TMEM233, TSPAN9, UBASH3B, XAF1, ZDHHC14, ZFYVE28, ZNF251, ZNF516

Column: NIHMS1835045-supplement-Supp_table_34_2.xlsx-RBM20_control-Gene
Genes (141): ABLIM3, AGO2, ALG13, ANKRD11, ANKS1A, ARAP3, ARGLU1, ARHGAP26, ARHGEF7, ARRDC2, ATOH8, ATP11B, B4GALT1, BACH2, CAMKK1, CAMSAP2, CASD1, CDC42BPB, CDC42EP5, CDK14, CNOT12, COL25A1, COL6A2, CORO2B, CPD, CSRNP1, CYTH1, DENND2A, DENND3, DIP2C, DLG5, DOCK1, DOCK9, EFHD2, EGFR, ELF2, ELP2, EPAS1, EPB41L2, ERO1B, F2RL3, FAM120B, FARP1, FGFR1OP2, FMNL3, FOSL2, GABBR1, GNAI2, GPCPD1, GRB10, HBA1, HBA2, HBB, HEBP2, HEG1, HMGCS1, IGF2R, IGSF9B, INSR, INTS3, INTS6, IRAK3, ITGA9, KLF7, LARGE1, LDLRAD4, LENG8, LMBR1, LNX1, LPL, LSS, MAP4K2, MBOAT2, MCF2L, MLLT3, NAV2, NCK2, NCOR2, NINJ2, NOD1, NPPA, PATL1, PCOLCE2, PDZD2, PELI2, PER1, POSTN, PPP2R2D, PPP4R1, PRKAR2A, PRKX, PRSS23, PSD3, PTPN18, PTPRM, PTPRT, RASL10A, RNF115, RPS6KA2, RRAS, SASH1, SH2D3C, SH3BGRL2, SH3GLB1, SH3RF3, SHANK3, SIN3B, SKI, SKIL, SLAIN2, SLC25A28, SLC25A29, SLC66A2, SLCO3A1, SMURF2, SNED1, SNTG2, SOS2, SPAG9, SPRED2, STK24, STK39, TACC1, TAMALIN, TBCD, TBL1X, TMCC3, TMEM233, TMTC2, TNS2, TPO, TUSC3, UBALD2, USP9X, VAV2, VEGFA, WNK1, WT1, YBX3, ZNF251, ZNF516

Column: NIHMS1835045-supplement-Supp_table_34_2.xlsx-TTN_control-Gene
Genes (310): ACSL3, ADIPOR2, AFAP1L1, AGO2, AHDC1, AKT3, ANKRD11, ANKS1A, ARAP3, ARGLU1, ARHGAP17, ARHGAP26, ARHGEF7, ARL17B, ARRDC2, ATOH8, ATP10D, ATP11B, ATP7B, ATP9A, AVIL, B4GALT1, BACH2, BAIAP2, BCL2L11, BCL7C, BCORL1, BICC1, BPTF, C2CD2, CACNB4, CAMKK1, CBFA2T3, CCDC122, CCDC9, CCM2L, CCND3, CCNH, CDC42BPB, CDC42EP4, CDC42EP5, CDC42SE1, CDH23, CDK14, CEMIP, CERK, CHST3, CLDN1, CLEC1A, CLMN, CNOT12, COG3, COL25A1, CORO2B, CRACDL, CREB5, CSAD, CSRNP1, CTDSPL, CTIF, CTSH, CX3CL1, DENND2A, DENND3, DGKH, DIP2C, DLG5, DLGAP4, DOC2A, DOC2B, DOCK5, DOCK6, DOCK9, DSCAML1, EEPD1, EGFR, ELMO1, EPAS1, EPB41L2, EPB41L5, EPHB4, ERN1, ESYT2, F2RL3, FAM120A, FAM120B, FAM168B, FAM20C, FAM78A, FARP1, FGD5, FGFR1, FKBP5, FLT1, FMNL2, FMNL3, FNDC3B, FNIP2, FRMD8, FZD4, GABBR1, GABRB2, GALNT1, GALNT18, GALNT2, GFOD1, GNAI2, GPCPD1, GRAMD4, GRB10, HBA2, HEG1, HES4, HMGCS1, HPCAL1, IFFO2, IGSF9B, INPP5F, INSR, IQSEC1, IRAK3, ITGA9, ITLN1, JARID2, JDP2, JUP, KALRN, KATNAL1, KCNB1, KCNN3, KCNT2, KIAA1549, KLF12, KLF7, KLF9, LAMB1, LARGE1, LDLR, LDLRAD4, LENG8, LIFR, LMBR1, LMTK2, LNX1, LPL, LRP5, LSS, LTBP1, MAN2A1, MAP4, MAP4K2, MB, MBOAT2, MCF2L, MCM3AP, MECOM, MFSD6, MICAL2, MMP28, MTERF4, MTF1, NAPB, NBPF15, NBPF20, NBPF9, NCALD, NCK2, NCKIPSD, NCOR2, NDE1, NHSL1, NHSL3, NPPA, NPTN, PACSIN2, PARD3B, PDE4B, PDZD2, PDZD8, PER1, PHC2, PINK1, PIP5K1C, PKD2, PKIG, PLEKHG1, PLEKHG2, PLVAP, POLR3C, POSTN, PPP1R16B, PPP2R2D, PRDM11, PRG4, PRKAB1, PRKAR2A, PRKCE, PRKX, PRSS23, PSD3, PTPN18, PTPN9, PTPRM, PTPRQ, PXN, RAB11FIP3, RADIL, RASIP1, RASL10A, RCSD1, RIN3, RNF115, RNF130, ROR2, RPS6KA2, RREB1, RXRA, RYBP, SASH1, SENP2, SEPTIN9, SERINC5, SERP2, SFMBT2, SH2D3C, SH3BGRL2, SH3PXD2A, SH3RF1, SH3RF3, SHANK3, SIN3B, SIRT5, SKI, SKIL, SLAIN2, SLC22A23, SLC25A28, SLC25A29, SLC35D1, SLC41A2, SLCO3A1, SMAD3, SMARCA2, SMCHD1, SND1, SNED1, SNX24, SOS2, SPAG9, SPRED2, SPSB1, SREBF2, SRGAP2, ST3GAL1, ST3GAL4, STARD3, STK24, STK39, STX2, STXBP1, SUSD6, SVEP1, TACC1, TAF13, TAMALIN, TBCD, TBL1X, TCF7L1, TEX2, TFDP1, TIPARP, TLN2, TMEM132C, TMEM233, TMOD1, TMPO, TNS1, TNS2, TOM1L2, TPO, TRIM62, TSC22D3, TSHZ3, TSPAN9, USP36, USP6NL, VAV2, WASF2, WDR47, WIPF3, WNK1, WT1, XAF1, YBX3, YWHAZ, ZBTB46, ZC3H13, ZDHHC11B, ZDHHC14, ZFHX3, ZFYVE28, ZMYND11, ZNF160, ZNF189, ZNF251, ZNF274, ZNF516, ZNF704, ZNF750, ZNF782

Column: NIHMS1835045-supplement-Supp_table_34_1.xlsx-control_LMNA-Gene
Genes (130): A2M, ABCC9, ADAMTS6, ADH1B, AGT, AKR1C3, ANGPTL4, APOD, APOE, ARID5B, BAX, C14orf180, C1QTNF7, C1R, C7, CARHSP1, CAVIN3, CCL2, CFD, CLMB, COCH, COL1A2, COX5A, COXFA4L2, CPE, CST3, CTNNA2, CUEDC2, CXCL17, DCN, DDX39A, DRC2, DTWD2, DUOX1, DYSF, EFNB1, EMCN, EMP3, ERP29, ESR2, FAM120C, FAM167B, FAM229B, FCN3, FEZ2, FHL2, FRMD3, G0S2, GABRR2, GJA4, GPANK1, GPR17, GRIK1, GSTK1, GUCY1A2, H1-0, HEXIM1, HIGD1B, HMGN3, ICAM1, IGFBP5, IQCK, KCNJ1, KIF26B, KNG1, KNOP1, LACTB2, LEO1, LMNA, LPAR6, MEGF11, MEOX1, MGP, MGST1, MPG, MRPL18, MYH6, MYO7B, NDUFS8, NFE2L3, NR2F2, NUDT4, PALS1, PAM16, PDGFRB, PGAM1, PGCKA1, PIK3C2G, PLA1A, PLA2G4C, PLAG1, PLET1, PNRC1, PRB2, PTP4A3, PTPRS, PZP, RARRES1, RGS5, RPP38, RUNDC3B, S100A4, S100A6, SERPINE2, SERPINF1, SLC12A2, SLC3A2, SLC52A3, SLC6A6, SPARC, SPATA1, SPCS2, SPDYE3, SPDYE5, SPHK1, SREBF1, SUMF2, TAC4, TBX3, TEX14, TIMP1, TINAGL1, TRIML2, TUBA1C, UBE2J1, VSIR, XKR4, ZNF552, ZNF565, ZNF7

Column: NIHMS1835045-supplement-Supp_table_34_1.xlsx-control_PKP2-Gene
Genes (109): ABCA1, ADAMTS9, ADGRE5, ARHGAP23, ARID5B, ASRGL1, ASS1, BCL2L14, BTBD19, C8orf33, CALD1, CCL2, CD200, CD34, CD38, CDC37, CDH5, CEACAM1, COL4A2, CXCL12, CYB561, DACH1, DDAH1, DDX39A, DENND2B, DPF3, DYSF, EDN1, EFR3B, EMCN, ENAH, ESR2, EXT1, FAM167B, FCN3, FEZ2, G0S2, GABRR2, GBE1, GIMAP7, HDAC1, HEXIM1, IFNAR1, IQCK, KCNJ1, KCNMB3, KITLG, KLHL31, KLHL4, KNOP1, LACTB2, LAMA4, LAP3, LEAP2, LGALS2, LPAR6, LRRC39, LZTS2, MAP3K8, MEGF11, MEOX1, MGST1, MYH6, MYLIP, NOXA1, NR2F2, NR5A2, NRN1, NUTF2, PDE1C, PHLDB2, PLBD1, PLCG2, PLCL1, PLS3, PNRC1, PPP1R3B, PTGER4, RAB30, RASSF9, RBM20, RGS3, RHD, ROBO4, SERPINH1, SHE, SLC36A4, SLC38A2, SLC6A6, SLC7A6OS, SOCS3, SREBF1, STEAP1B, STK38L, TACO1, TAGLN, TBX20, TBX3, TCF25, TECRL, TEX14, TM4SF1, TM4SF18, TMEM26, TNFSF10, TTC33, VSIR, ZFP36L2, ZNF608

Column: NIHMS1835045-supplement-Supp_table_34_1.xlsx-control_PVneg-Gene
Genes (88): ACTN2, ANKRD2, APOBEC2, ATF4, ATP1B1, ATXN7L3B, BCO2, C14orf180, C7, CACNB2, CASQ2, CCL2, CD34, CD63, CDC37, CDH13, CLMB, COQ10A, COX5A, CRYAB, CTNNA3, CYP4X1, DMD, EFNB1, EID1, ESR2, ESRRG, FADS3, FAM167B, FAM229B, FEZ2, FHL2, G0S2, HIGD1B, IGFBP7, KCNJ1, KLHL31, LDB3, LIPE, LPAR6, LRRTM3, MGST1, MLIP, MPP3, MRPL16, MYBPC3, MYH6, MYL6, MYOCD, MYOM1, MYPN, NEXN, ORMDL1, PACRG, PDGFRB, PEBP4, PLN, PNRC1, PRB2, PTP4A3, RALYL, RARB, RBM20, RBM24, RPL13A, RPLP1, RYR2, S100A6, SGCD, SLC25A21, SLC25A4, SLC29A1, SLC39A1, SMYD1, TECRL, THSD4, TINAGL1, TM4SF1, TM4SF18, TMEM106B, TMEM178B, TNNT2, TPM2, TRDN, TTN, UBXN1, XIRP2, ZNF22

Column: NIHMS1835045-supplement-Supp_table_34_1.xlsx-control_RBM20-Gene
Genes (67): A2M, ABCC9, ADAMTS6, ADH1B, AKR1C3, APOBEC2, APOE, APOL6, ATP5PF, B4GALNT3, BTN3A2, CACNA2D3, CAV2, CCDC102B, CCL2, CD34, CDH13, COXFA4L2, CSGALNACT1, DEPP1, DYSF, EMCN, ESR2, FAM167B, FGF12, FRMD4B, G0S2, GASK1B, IGFBP5, IQCK, KAZN, LBH, LGALS1, LPAR6, MGAT4C, MGST1, MYCT1, MYH6, NID2, NLGN1, OLFML2A, PLCL1, PLN, PPP1R3B, PTP4A3, RALYL, RASSF9, RCN1, REEP2, RPLP1, SELENOP, SH3RF2, SLC12A2, SLC25A21, SMYD1, SPDYE2, TENT5A, TFPI, THSD4, TIMP1, TM4SF1, TM4SF18, TMEM26, TNFSF10, ZFP36L2, ZNF429, ZNF608

Column: NIHMS1835045-supplement-Supp_table_34_1.xlsx-control_TTN-Gene
Genes (220): A2M, ABCB1, ACTB, ACTG1, ADAMTS6, ADAMTS9, ADH1B, ADIRF, AKR1C3, ANGPTL4, APOD, APOE, APOL1, ARF5, ARL16, ARLN, ARRDC3, ASRGL1, ASS1, BAX, BST2, C11orf96, C1R, C7, CALCRL, CALR, CASP4, CAV1, CAV2, CAVIN3, CCL2, CCN1, CD34, CD63, CDC25B, CDH13, CFD, CFL1, CLEC2B, CLNK, COXFA4L2, CPNE1, CRIM1, CSF1, CST3, CTBS, CTSB, CXCL12, DACH1, DCN, DDX39A, DEPP1, DUSP23, DYSF, EDN1, EFNB1, EMCN, EMP3, ENAH, ENO1, ESR2, ETS2, FABP4, FABP5, FADS3, FAM167B, FCN3, FEZ2, FKBP2, FTL, FXYD5, GABRR2, GASK1B, GBP2, GIMAP7, GNAI1, GNG11, GPANK1, GPRC5B, GPX3, GSTP1, H2AC6, H2AZ1, H3-3B, HDAC1, HIC1, HMCN1, HRCT1, HSP90B1, HSPA1B, ICAM1, IFI27, IFITM2, IFITM3, IGFBP5, IGFBP7, INO80D, IQCK, ISG15, JTB, KCNJ1, KHDRBS2, LACTB2, LAP3, LAPTM4A, LGALS3, LMNA, LPAR6, LRP1, LY6E, LY96, MAGEH1, MAP3K8, MEOX1, MGP, MGST1, MMRN2, MRRF, MYCT1, MYH6, MYL6, NMI, NOP10, NPC2, NR2F2, NR5A2, NRN1, NUPR1, NUTF2, ORMDL1, PFN1, PLK2, PLP2, PLS3, PNRC1, PPIA, PPIB, PPP1R14A, PRMT1, PRRG2, PRXL2C, PSAP, PSMC5, PTGER4, PTMA, PTP4A3, PZP, RABAC1, RAMP2, RAMP3, RANBP1, RASSF9, RBX1, RCN1, REEP2, RHOC, RNASE1, RPL13A, RPL18, RPL3, RPLP1, RPLP2, RPS14, RPS17, RPS18, RPS29, RUNDC3B, S100A10, S100A11, S100A4, S100A6, SCOC, SEC61B, SEC62, SELENOM, SELENOP, SERHL2, SERPINF1, SERPING1, SERPINH1, SH3BGRL3, SLC29A1, SLC3A2, SLC47A1, SNCG, SPARC, SPDYE2, SPHK1, SRP14, SSR4, SYNE2, TBX3, THBD, TIMP1, TINAGL1, TLNRD1, TM4SF1, TM4SF18, TMED9, TMEM26, TMEM50A, TMEM88, TMSB10, TMSB4X, TNFSF10, TPP1, TRIB2, TRIML2, TSPAN13, TUBB, UBE2J1, UBXN1, VAMP5, VIM, VSIR, ZFP36L1, ZFP36L2, ZNF264, ZNF429, ZNF608

Column: NIHMS1835045-supplement-Supp_table_44_14.xlsx-TTN_control-Gene
Genes (7): C9orf153, CSGALNACT1, MB, SRGAP1, ST6GALNAC3, VNN1, ZBTB16

Column: NIHMS1835045-supplement-Supp_table_44_26.xlsx-control_LMNA-Gene
Genes (76): ADGRE2, ANGPTL4, APOD, BASP1, BATF, CA1, CCDC200, CCL2, CCR1, CD300E, CD55, CDC26, CLEC7A, CNTNAP2, CTSA, CTSB, CTSL, ENG, EXT1, FCGBP, FPR1, FSIP1, G0S2, GK, GPR84, GPRIN3, HAVCR2, HIVEP1, HPSE, IL18R1, IL7, KIFC3, LDHA, LIMK2, LSAMP, MARCO, MCC, MKRN3, MNDA, MYH13, MYO1G, NCKAP5, NEURL2, NIBAN2, NRP2, OSM, PCED1B, PCNA, PGAP2, PLAU, PLTP, PNP, PRB1, PRB2, PROS1, PTGIR, PTPN22, RAB11A, RNF150, RPF1, S100A6, S100A8, S100A9, SNX5, SOCS3, SPACA6, SPG21, SUSD1, TGFBI, TIMM17A, TIMP1, TOB1, TRPV2, TYMP, YES1, ZNF773
